Paper: PMC6769911
Gene lists read by software from the paper's tables and supplementary files (Rummagene). Names were converted to human gene symbols, whatever the organism studied; row order is not kept.

Column: cells-08-00998.nxml--Gene
Caption: glioma cells. The mass spectrometry results showed the pull-down of multiple key cancer-related proteoglycans (**Table 1**)  rVAR2-based protein pull-down hits from cell lysatesAPLP2CD44GPC1GPC4ITGB1NRP1NRP2PTPRZ1SDC1SDC2SPOCK1VCANDCNAPPCA9CSPG4CD74SRPXSDC4
Genes (19): APLP2, APP, CA9, CD44, CD74, CSPG4, DCN, GPC1, GPC4, ITGB1, NRP1, NRP2, PTPRZ1, SDC1, SDC2, SDC4, SPOCK1, SRPX, VCAN
